Paper: PMC9368571
Gene lists read by software from the paper's tables and supplementary files (Rummagene). Names were converted to human gene symbols, whatever the organism studied; row order is not kept.

Column: ijerph-19-09396.nxml--Path
Caption: and reveal how pollutant emissions are transferred from producers to consumers. Table 5 and **Table 6**  The top 30 paths for China’s PM emissions start with the final demand category and end up in a sectorS13S12S6S14S9S16S25S19S18S17S11S15S20S8
Genes (8): RPS17 RPS20 RPS25 RPS15 RPS19 RPS13 RPS16 RPS18
